Paper: PMC10763394
Gene lists read by software from the paper's tables and supplementary files (Rummagene). Names were converted to human gene symbols, whatever the organism studied; row order is not kept.

Column: 12864_2023_9943_MOESM1_ESM.xlsx-Table_S5-Unnamed_4
Caption: pigs had a higher number of ROH than Chinese pig populations (Fig. 2B, Table **S1**)  Supplementary Material 1: Table S1: Inbreeding coefficient of each breed. Table S2: Potential candidate regions detected by Fst (Jianli VS Asian wild boar). Table S3: Potential candidate regions detected by XP-EHH (Jianli VS Asian wild boar). Table S4: Overlapping candidate regions identified by the two methods. Table S5: Gene annotation of selected regions detected by both methods. Table S6: The frequencies of the 25-SNPs EDNRB haplotypes in 549 individuals from 32 breeds
Genes (325): ACADS ACKR5 ACTC1 ACTN2 ADAMTS3 ADCY9 ADGRA1 ADORA2A ALKBH2 ALKBH4 AMTN ANKDD1A ANKRD17 ANO5 AQR ARB2A ARHGEF40 ARID4B ASCC2 ASPHD2 ASS1 ATG101 B3GALNT2 B4GALT6 BCR BICC1 BICDL1 BMS1 BTBD9 C12orf43 C1orf122 C8orf34 CABIN1 CABP1 CABP7 CARD19 CASTOR1 CCAR1 CCDC148 CCDC178 CCSER2 CDIN1 CDK10 CDKL3 CELF4 CEP192 CETN1 CFAP46 CFAP54 CFAP73 CGA CHCHD3 CHMP1A CLEC16A CLUL1 CNFN CNNM1 COLEC12 COQ5 CORO1C CREBBP CRYBB2 CRYBB3 CSRP3 CTNNA3 DAO DCK DDHD1 DDX54 DEPDC5 DERA DGKA DHX37 DLG5 DLL3 DMPK DMRTA1 DPEP1 DPH6 DRG1 DTX1 DYNLL1 EDARADD EDNRB EEPD1 EHD4 EID2 EIF4ENIF1 ELAVL2 EML2 ENAM ENOSF1 EPHA10 ERO1B ESR1 FAM222A FANCA FBXO31 FBXO46 FGD3 FMN1 FNIP2 FOCAD FSIP1 GCN1 GGPS1 GIPR GIT2 GJB7 GKN1 GKN2 GLTP GNAL GNG4 GNS GOT1 GPR137B GPR149 GRK3 GRM4 GRSF1 GTPBP8 GUCD1 HAO2 HDAC9 HEATR1 HECTD4 HKDC1 HNF1A HORMAD2 HPS4 HS3ST2 IFNB1 ISCU JCHAIN KCNA4 KCNAB1 KCNIP1 KCNMA1 KCNN4 KDM2B KDSR KNDC1 LDLRAD4 LGALS8 LHX5 LIF LIMD2 LIMK2 LIPE LRMDA LRRC75B LRRIQ3 LRRTM3 LRWD1 LURAP1L LYPD5 LYST MANEAL MAP10 MAP3K3 MAPRE2 MBNL1 MC1R MEF2C MEGF8 MEIOSIN MITF MLEC MLLT3 MLXIP MMAB MN1 MPPE1 MSI1 MTF1 MTMR3 MTR MVK MYO18B MYO1A MYO1H NAA25 NF2 NID1 NINJ1 NOS1 NR4A1 NTPCR NUP35 OAS2 OASL OR5AU1 ORAI2 ORC5 OSM PATZ1 PCDH9 PCNX2 PCSK5 PDCD10 PDGFC PDLIM5 PIF1 PIK3IP1 PISD PLA1A PLA2G4B PLBD2 PLCXD2 POLR3A POMT1 POP5 POPDC2 POU5F2 PPID PRAME PRKCH PRRC2B PSTPIP1 PTPN5 PXN PYM1 QPCTL RAB36 RASAL1 RBM17 RBM19 RMP64 RNF10 RNF125 RNF138 RORB RPLP0 RRAGC RSPH6A RYR2 SAAL1 SART3 SDSL SELENOV SERPINI2 SEZ6L SGSM1 SH3GL2 SIM1 SIPA1L2 SIX5 SLC17A6 SLC24A2 SLC25A13 SLC35F3 SLC8B1 SMIM8 SNRPD2 SNRPD3 SPATA2L SPIRE2 SPPL3 SPTBN5 SRGN SSH1 STOX1 STRADA STRAP SUPT5H SUSD3 SVOP SYMPK SYNE2 TAC3 TBC1D30 TBCE TCF25 TCHP TFAM TFIP11 TIMM50 TLN2 TMCO5A TMEM145 TMEM244 TMEM253 TMEM86A TRAFD1 TRAPPC8 TRPM6 TRPV4 TSHZ1 TSLIG3B TSPAN15 TYMS UBE2B UBE2D1 UBE2H UBE3B UNC119B UPB1 UQCR10 USP25 USP30 UTP3 VLDLR VPS9D1 WDR49 WNK2 XTBD1 YES1 YRDC ZBTB39 ZDHHC13 ZMAT5 ZNF219 ZNF227 ZNF234 ZNF280A ZNF283 ZNF292 ZNF397 ZNF404 ZNF710 ZNF770 ZNRF3 ZSCAN30 ZWINT
